Paper: PMC12748522
Gene lists read by software from the paper's tables and supplementary files (Rummagene). Names were converted to human gene symbols, whatever the organism studied; row order is not kept.

Column: CJP2-12-e70072-s001.pdf-1-Antibody
Genes (10): BCL6, CD4, CD5, CD7, CD8A, ICOS, MME, NCAM1, TIA1, TNFRSF8
